Source: Rummagene, which extracts columns of genes from supplementary tables. Genes are given as human symbols even where the study used another organism, and not in the table's order.

Genes (6): ABCC5, CBR1, DHFR2, DNMT1, GSTP1, VDR
Column: fendo-15-1420004.nxml-Table_2-Nutrient_composition_Target_MR

Genes (15): ABCC5, AHR, BIRC5, CBR1, CCNB1, CDK1, DHFR2, DNMT1, GSTP1, NDUFB6, NR3C2, PPARG, SLC2A4, TIMP1, VDR
Column: DataSheet1.docx-1-Abbreviation

Paper: PMC11458446
